Paper: PMC10250667
Gene lists read by software from the paper's tables and supplementary files (Rummagene). Names were converted to human gene symbols, whatever the organism studied; row order is not kept.

Column: Table1.docx-2-Gene_symbol
Caption: Click here for additional data file
Genes (51): CASP8 BCL2L1 ATF6 CASP6 PPARG BRCA1 CDKN2A ALDH1A1 AIFM1 TMEM45B ENC1 BAX SMAD1 FAS BID MYD88 CYCS MDC1 FASLG CASP2 YWHAB TMBIM4 MAP3K7 LRP5 CD24 TRAP1 CHEK2 CAPN2 CASP7 FADD CDK2 CASP3 CDKN1B BMP4 NKD1 CASP4 BAK1 BAMBI ERBB3 SMAD3 XBP1 CDH17 APAF1 AXIN2 IRAK4 HSPA5 TNFSF10 CREB1 CAPN1 MUC13 CASP9

Column: Table1.docx-2-Gene_symbol_1
Caption: Click here for additional data file
Genes (50): PRKAR2B ATM PAK3 ENDOG NFKBIA DKK3 IL6 TAB2 CDKN1A NANOG LDHB FASLG TLR4 PRKDC BCL2L1 ATR EP300 PPARD NFKBIE OLIG2 POU5F1 HCN2 HOXB9 CCNB1 CD83 CDC25C BMI1 CLDN1 NFKBIB SPARC NRG3 LEF1 MCL1 NFKBID NFKB1 IL12A BNIP2 DNMT1 NFKB2 CD44 BID MMP2 EPCAM AKT3 BCL2 LPL CAMK4 FOXO3 GRID2 COL1A1
